Paper: PMC11082093
Gene lists read by software from the paper's tables and supplementary files (Rummagene). Names were converted to human gene symbols, whatever the organism studied; row order is not kept.

Column: CTM2-14-e1681-s001.xlsx-primer-Primers_for_qPCR
Genes (8): CYP24A1, CYP27B1, GAPDH, KIF13A, MAP2K7, MBNL1, PPFIBP1, VDR

Column: CTM2-14-e1681-s003.xlsx-ASEs_regulated_by_25_OH_D-Predicted_by_rMATS_version_3_2_5; CTM2-14-e1681-s003.xlsx-ASEs_regulated_by_25_OH_D-Unnamed_1; CTM2-14-e1681-s003.xlsx-ASEs_Venn_diagram-Genes_regulated_by_25_OH_D
Genes (1067): AARSD1, ABCA7, ABCC11, ABCC12, ABCC3, ABI1, ACAA1, ACADM, ACBD4, ACER3, ACOT4, ACOX3, ACSF3, ACSL1, ACTR1A, ADAM15, ADARB1, ADCY3, ADGRB2, ADHFE1, ADK, ADNP, AFG1L, AFMID, AGAP3, AGPAT2, AKAP13, AKIP1, ALDH8A1, ALG1, ALG13, ALMS1, AMIGO2, AMN1, AMOTL1, AMT, AMZ2, ANAPC16, ANK3, ANKHD1, ANKHD1-EIF4EBP3, ANKMY1, ANKRD10, ANKRD13C, ANKRD54, ANKS3, ANP32A, ANP32E, ANTKMT, ANXA2, AP2A2, APAF1, APBB2, APBB3, APIP, APLP1, APOBEC3B, APTX, ARAP1, AREL1, ARFIP1, ARHGAP12, ARHGEF11, ARHGEF12, ARHGEF5, ARHGEF7, ARHGEF9, ARID1B, ARID4A, ARID5A, ARL4A, ARMC8, ARPP19, ARV1, ARVCF, ASAP1, ASB8, ASL, ASNS, ASPH, ATAD3B, ATE1, ATG10, ATG13, ATG2A, ATM, ATP13A2, ATP13A3, ATP6V1D, ATXN2L, ATXN3, AURKA, B3GALNT1, B3GALNT2, B3GLCT, B4GALT4, BABAM2, BACE1, BAG6, BAHD1, BAIAP2, BANP, BAZ1A, BCL2L11, BCL7B, BCLAF3, BECN1, BICDL1, BID, BIRC2, BIRC5, BKGD, BMAL1, BMPR2, BORCS8, BPNT1, BRD8, BRF1, BRIP1, BSPRY, BTBD3, BTN2A2, BTN3A3, C16orf86, C1orf50, C5orf34, C6orf163, C6orf89, CAB39L, CAMK2D, CAMLG, CAMSAP1, CAMTA2, CANT1, CAP1, CAPRIN2, CARMIL1, CASP3, CATSPER2, CATSPERB, CBFA2T2, CCDC125, CCDC126, CCDC14, CCDC150, CCDC171, CCDC18, CCDC180, CCDC191, CCDC40, CCDC50, CCDC57, CCDC77, CCDC81, CCM2, CCND3, CCNF, CCNYL1, CCT6B, CD151, CD46, CDAN1, CDC16, CDC25C, CDC27, CDC45, CDC7, CDH1, CDK16, CDKAL1, CDKL3, CEACAM19, CELF1, CENPI, CENPK, CEP164, CEP170B, CEP192, CEP57L1, CEP63, CEP78, CFAP263, CHEK2, CHTF18, CHURC1, CIC, CIZ1, CLASP1, CLASP2, CLEC2D, CLMN, CMTR1, CNEP1R1, CNOT1, CNOT10, CNOT2, CNTD1, COASY, COBL, COMTD1, COP1, COPS2, COPS3, COQ3, CPEB3, CPS1, CPSF4, CPSF6, CRACDL, CRELD1, CREM, CRTC1, CRYZL1, CSAD, CSGALNACT2, CSNK1G1, CSNK1G3, CTBP2, CTNND1, CTSB, CYB5R5, CYBC1, CYREN, CYRIB, DALRD3, DAP3, DCAF10, DCAF4, DCAF5, DCLRE1C, DCTD, DCUN1D4, DDX11, DEF6, DEK, DEPDC5, DERL2, DGKH, DHDDS, DHRS12, DHRS4L2, DHRSX, DIAPH3, DICER1, DIS3, DIS3L, DLG4, DMAC2, DMKN, DMWD, DMXL2, DNAAF4, DNAH14, DNAJC8, DNM1L, DNM2, DPH3, DPH7, DRC10, DRC12, DSC2, DSTYK, DTNB, DTWD1, DTX3, DUS3L, DUS4L, DUSP10, DUSP18, DYM, DYNC1I2, DYNLL1, ECSIT, EDN2, EEF1D, EFS, EIF4E2, ELMO2, ELP3, ELP6, EML5, EMSY, ENAH, ENOX2, ENTPD6, EP400, EPB41, EPB41L1, EPB41L2, EPC1, EPHA2, EPN2, EPN3, ERBB3, ERLIN1, ESPL1, ESRRA, ETF1, ETFRF1, ETV6, EVI5, EVL, EVPLL, EXOSC1, EYA3, EZH2, F7, FAAH2, FAM107B, FAM120B, FAM13B, FANCA, FANCD2, FAXC, FBH1, FBRS, FBXL5, FBXO44, FBXW10, FBXW7, FCHSD1, FLII, FLNB, FLOT2, FMO5, FRA10AC1, FRMD8, FSIP2, FSTL4, FUZ, FXYD3, GAA, GAB1, GARNL3, GATAD2A, GCDH, GCSH, GEMIN2, GEMIN8, GIGYF2, GIPC1, GIPR, GK5, GLCCI1, GLG1, GLS2, GMPPB, GNE, GOLGA4, GOLIM4, GON4L, GORASP1, GOSR2, GPANK1, GPATCH2, GPATCH8, GPBP1, GRAMD1C, GRB10, GRHL2, GRINA, GSDMB, GSTCD, GTF2H2C, GTF3C2, GTPBP10, GTPBP3, GTPBP8, HACL1, HAUS1, HDAC4, HECTD4, HELZ, HES4, HEXA, HMGCS1, HMGN5, HNRNPC, HNRNPH1, HS6ST2, HSPH1, HUNK, IAH1, IDH3G, IFI44, IFT122, IFT38, IFT54, IFT88, IKBKB, IL17RC, IL36R, IMMP1L, IMMP2L, INIP, INO80C, INO80D, INPP5B, INPP5J, INTS12, INTS14, IP6K2, IQCH, IRF1, IRF3, IRF6, IRF7, ISOC2, IST1, ISY1, ITGB1BP1, ITGB3BP, ITPR1, IVD, JADE2, JARID2, JMJD4, JMJD7-PLA2G4B, KAT2B, KAT6B, KATNAL2, KCNMA1, KCTD20, KCTD9, KDM1B, KDM2B, KDM6A, KDSR, KHK, KIAA1217, KIF13A, KIF15, KIF18B, KIF1C, KIF21A, KIF9, KLC1, KLC2, KLHL2, KLHL24, KLHL8, KMO, KMT2A, KMT2C, KMT5C, KRABD3, KRABD4, KRAS, KRIT1, LAMA5, LBR, LCOR, LDHC, LGALS8, LGMN, LOC102724594, LPP, LRCH3, LRIF1, LRP8, LRR1, LRRC20, LRRC27, LRRC28, LRRFIP1, LRRFIP2, LSM14B, LSM7, LUC7L2, LYPLA1, MACC1, MAD1L1, MAGI1, MAMLD1, MANEAL, MANSC1, MAP2K5, MAP3K4, MAP3K5, MAP3K6, MAP4K2, MAP4K3, MAP4K4, MAP7, MAPK8, MAPK8IP3, MAPKAP1, MAPKAPK5, MARF1, MAST4, MATCAP1, MBD5, MBTD1, MCM8, MCM9, MCMBP, MDH1B, MED12, MEIS2, METTL26, METTL6, METTL8, MIA3, MIER1, MIGA1, MIOS, MIPOL1, MITD1, MKNK1, MKRN2OS, MLH3, MLPH, MON1A, MORC4, MORF4L1, MOSPD1, MPDU1, MPDZ, MPHOSPH9, MPV17, MRPL55, MRPS10, MRPS15, MRPS28, MRPS33, MSL1, MST1R, MTERF1, MTF2, MTFR1L, MTHFD1L, MTMR1, MTMR10, MTMR3, MTOR, MTSS1, MUS81, MVK, MYBBP1A, MYCBP2, MYO1B, MYO6, MYO9B, MYSM1, N4BP1, N4BP2L2, NAA16, NAE1, NAGA, NAP1L1, NAP1L4, NAPB, NAPRT, NAT1, NBAS, NBDY, NBPF12, NBPF14, NCK1, NCK2, NCKIPSD, NCOA1, NCOR2, NDE1, NDOR1, NDRG3, NDUFB5, NEDD4, NEDD4L, NEK1, NENF, NFAT5, NFIB, NFKBIL1, NFYC, NKD2, NKIRAS2, NME7, NMNAT3, NOD1, NOL10, NOL3, NPHP4, NQO2, NR1H3, NR2C1, NRG3, NRK, NRXN3, NSD2, NSUN6, NT5C3A, NTAN1, NUBP2, NUF2, NUMB, NUP42, NUP62CL, NXF1, NXPE3, OAZ3, OBSCN, OCIAD1, ODF2, OFD1, OSBPL1A, OXR1, P2RY6, P4HA2, PABPC1L, PACRGL, PACSIN2, PACSIN3, PAK1, PAM, PAPOLA, PARP3, PARP6, PARPBP, PASK, PATL1, PBRM1, PBX3, PCBP2, PCBP4, PCGF2, PCNX1, PCNX2, PDCD4, PDCD6, PDP1, PDPK1, PDPR, PDSS2, PER3, PEX1, PEX13, PEX5, PFKM, PGAP3, PGGT1B, PHC3, PHF21A, PHKG2, PHYKPL, PI4KB, PIAS2, PICALM, PIGT, PIH1D1, PIK3C3, PIK3CB, PIKFYVE, PILRB, PINX1, PIP5K1B, PLA2G12A, PLAA, PLCB2, PLCB4, PLD3, PLEKHH3, PLPP4, PLS1, PLSCR1, PLXNB1, PML, PNLIPRP3, PNPLA8, POFUT2, POLA1, POLL, POLN, POMK, POMT2, POP5, POR, POT1, PPFIBP1, PPIA, PPIP5K1, PPL, PPM1A, PPM1K, PPP1R12A, PPP1R12B, PPP2R3C, PPP2R5C, PPP6R3, PRC1, PREPL, PRMT7, PRR14L, PRR5-ARHGAP8, PRRG1, PRUNE1, PSD4, PSME3IP1, PSMG4, PSPH, PSRC1, PTAR1, PTCD2, PTGES3L, PTK2, PTPN20, PTPN23, PUM1, PVR, PWWP2A, PXK, PXMP2, QRICH2, R3HCC1L, R3HDM1, RAB4B, RABEPK, RABL2A, RABL2B, RABL3, RACGAP1, RAD1, RAN, RANBP10, RAP1GDS1, RAPGEF1, RAPGEF2, RARS2, RASAL2, RB1CC1, RBCK1, RBFOX2, RBL1, RBM23, RBM47, RBMXL1, RBPJ, RECQL4, RELCH, REPIN1, RER1, RESF1, RETREG3, REV1, RFC2, RFWD3, RFX1, RFX2, RGS5, RHBDD1, RHBDD3, RHOT1, RHOT2, RIC8B, RMND5B, RNF111, RNH1, RNLS, ROBO1, RPAIN, RPL22, RPL6, RPP38, RPS6KA4, RPS6KB1, RREB1, RTBDN, RTKN2, RUFY1, RWDD1, RWDD4, SAMD4B, SAXO6, SBNO1, SCAF1, SCAF4, SCAF8, SCHIP1, SCMH1, SDCCAG8, SEC31A, SENP5, SERPINB8, SETD2, SETD6, SEZ6L2, SF1, SFI1, SFXN5, SHANK2, SIDT1, SIRT5, SIVA1, SKA3, SLC11A2, SLC16A14, SLC16A2, SLC16A6, SLC17A5, SLC23A2, SLC24A1, SLC25A16, SLC25A22, SLC29A1, SLC35B1, SLC35H1, SLC37A4, SLC38A1, SLC38A9, SLC39A4, SLC46A1, SLC71A2, SLC7A6, SLC9A5, SLFN12, SLMAP, SLX4IP, SMARCAD1, SMARCD1, SMPDL3A, SNRPD2, SNX14, SNX16, SP110, SPAG1, SPATA6, SPATS2, SPATS2L, SPOP, SREK1, ST20-MTHFS, ST7, ST7L, STAG2, STAG3, STAMBP, STARD10, STARD4, STAT6, STAU2, STIL, STK32B, STK40, STKLD1, STRN3, STRN4, STX2, STYXL1, SUN2, SUOX, SUPT7L, SUV39H2, SYCP2, SYNE4, SYNRG, SYTL2, SZRD1, TAF1A, TANC1, TANK, TAPBP, TARBP1, TARBP2, TASOR2, TBC1D12, TBC1D16, TBC1D5, TBL1XR1, TBXAS1, TCF12, TCF3, TCF7L2, TCIRG1, TDRD5, TESMIN, TET2, TFDP2, THAP6, THRB, THUMPD2, TIA1, TICRR, TIMM23B, TINF2, TIPIN, TIRAP, TJP1, TK2, TLE1, TLE2, TLE4, TM7SF3, TMBIM6, TMED7-TICAM2, TMEM120A, TMEM127, TMEM131L, TMEM144, TMEM175, TMEM198, TMEM218, TMEM254, TMEM259, TMEM51, TMEM87B, TMEM8B, TMEM94, TMEM9B, TMPRSS13, TMTC4, TMUB2, TNFSF10, TNRC6A, TNRC6B, TOM1L1, TOP3B, TOP6BL, TOX3, TPD52L1, TPM2, TRAF3, TRAPPC13, TRAPPC2, TRAPPC9, TRIM26, TRIM39, TRIM5, TRIQK, TRMT2B, TRPM7, TRPT1, TRRAP, TSC1, TSC2, TSC22D2, TSLIG1, TSLIG2, TSLIG3C, TSPAN4, TSPAN9, TTC12, TTC31, TTL, TTLL5, TUBD1, TUT4, U2AF1L4, UBA5, UBAP2L, UBE2B, UBE2D1, UBE2F, UBE2R2, UBE3A, UBQLN1, UBR3, UBXN11, UBXN2A, UCHL5, UGGT1, UIMC1, URGCP, USO1, USP10, USP13, USP19, USP28, USP32, USP37, USP54, VASH2, VAV2, VEGFA, VEZT, VIPR1, VMP1, VPS13A, VPS13D, VPS28, VPS29, WBP4, WDFY3, WDR27, WDR53, WNK1, WRN, XIAP, XRN1, YME1L1, YY1AP1, ZBTB25, ZBTB44, ZBTB7C, ZC3H7A, ZCCHC10, ZDHHC4, ZFAND4, ZFP30, ZFP90, ZFTRAF1, ZFX, ZFYVE16, ZFYVE27, ZGPAT, ZGRF1, ZKSCAN8, ZMYM4, ZMYM5, ZNF10, ZNF133, ZNF134, ZNF136, ZNF138, ZNF142, ZNF148, ZNF160, ZNF185, ZNF195, ZNF202, ZNF211, ZNF213, ZNF226, ZNF239, ZNF24, ZNF260, ZNF263, ZNF274, ZNF28, ZNF283, ZNF320, ZNF329, ZNF346, ZNF37A, ZNF418, ZNF423, ZNF445, ZNF461, ZNF512, ZNF528, ZNF544, ZNF559, ZNF561, ZNF562, ZNF569, ZNF571, ZNF584, ZNF592, ZNF595, ZNF606, ZNF664, ZNF682, ZNF692, ZNF761, ZNF772, ZNF780B, ZNF782, ZNF800, ZNF821, ZNF841, ZNF846, ZNF85, ZNF862, ZNF90, ZNF93, ZNG1A, ZSCAN21, ZYG11A

Column: CTM2-14-e1681-s003.xlsx-ASEs_regulated_by_shtRF-1-Ser-Predicted_by_rMATS_version_3_2_5; CTM2-14-e1681-s003.xlsx-ASEs_regulated_by_shtRF-1-Ser-Unnamed_1; CTM2-14-e1681-s003.xlsx-ASEs_Venn_diagram-Genes_regulated_by_shtRF-1-Ser
Genes (1624): AASDH, ABCC11, ABCC12, ABCD4, ABHD12, ABHD18, ABI1, ABLIM1, ABRAXAS1, ACAA1, ACACA, ACAD10, ACAD8, ACD, ACP1, ACY1, ACYP2, ADAM15, ADAM22, ADARB1, ADCK1, ADCY6, ADGRB2, ADGRG1, ADHFE1, ADIPOR1, AFF1, AFG3L2, AGA, AGAP3, AGAP4, AGAP6, AGER, AGO1, AGTPBP1, AHI1, AIG1, AIRIM, AK3, AK9, AKAP9, AKR1A1, AKR7L, ALAS1, ALDH8A1, ALDOA, AMBRA1, AMDHD2, AMIGO2, AMMECR1L, AMPD2, ANAPC1, ANAPC16, ANK3, ANKRD10, ANKRD11, ANKRD13A, ANKRD16, ANKRD17, ANKRD26, ANKRD28, ANKRD30A, ANKRD31, ANKRD36, ANKRD36B, ANKRD36C, ANKRD50, ANKRD52, ANKRD54, ANKS3, ANKZF1, ANO1, ANO9, ANP32E, ANXA2, AOPEP, AP2M1, AP3M1, AP4M1, APBB2, APEX1, APMAP, ARAP1, ARB2A, AREL1, ARFGAP2, ARFGEF2, ARFRP1, ARHGAP4, ARHGAP5, ARHGEF10, ARHGEF11, ARHGEF12, ARHGEF3, ARHGEF37, ARHGEF5, ARHGEF9, ARID1A, ARID1B, ARIH1, ARIH2, ARL1, ARL13B, ARL14EP, ARL5B, ARMC8, ARMCX2, ARNT, ASAP1, ASCC1, ASCC2, ASH1L, ASPH, ASTN2, ATF6, ATG7, ATL2, ATM, ATP2C1, ATP2C2, ATP6V1H, ATP7A, ATP8A1, ATRX, ATXN2, ATXN3, AUP1, AURKA, AUTS2, AVL9, AZI2, B3GALNT1, B3GALNT2, BABAM1, BANP, BARD1, BAZ2B, BBOF1, BBS1, BCAS1, BCL2L13, BCL7B, BCL9L, BCLAF3, BCS1L, BDH2, BFSP1, BICDL1, BID, BIVM, BKGD, BLCAP, BLNK, BLOC1S6, BLTP1, BOK, BORCS8, BPTF, BRAF, BRCA1, BRCA2, BRD10, BRF1, BRPF1, BRWD1, BTBD7, BTBD9, BTN3A3, BUD23, C16orf46, C16orf86, C19orf33, C1D, C2, C21orf58, C2CD2L, C4orf33, C5orf34, CAB39L, CACFD1, CACNA1D, CADM1, CALCOCO1, CAMK2G, CAMTA2, CANT1, CAPN13, CAPN3, CAPN9, CAPRIN2, CARD8, CARF, CASK, CASP3, CASP8, CASTOR1, CATSPERB, CBFA2T2, CBX1, CC2D1B, CC2D2B, CCDC120, CCDC122, CCDC125, CCDC126, CCDC138, CCDC14, CCDC148, CCDC150, CCDC159, CCDC171, CCDC18, CCDC180, CCDC186, CCDC191, CCDC24, CCDC32, CCDC50, CCDC7, CCDC81, CCDC9, CCDC91, CCHCR1, CCM2, CCNG1, CCNL2, CCNY, CCP110, CCSER2, CD46, CD59, CDC16, CDC25B, CDC25C, CDC27, CDCA7, CDH2, CDK16, CDK5, CDK5RAP1, CDK7, CDKAL1, CDKL3, CDKL5, CDNF, CELF1, CENPA, CENPF, CENPK, CENPO, CENPS-CORT, CEP164, CEP170B, CEP192, CEP350, CEP43, CEP57L1, CEP70, CEP76, CEP78, CEP83, CEP85L, CEP95, CFAP119, CFAP263, CFAP53, CFLAR, CGREF1, CHAF1A, CHD1, CHD6, CHDH, CHEK1, CHFR, CHKA, CHTOP, CHURC1-FNTB, CIART, CIC, CIZ1, CKAP2L, CKLF-CMTM1, CLASP2, CLASRP, CLCN5, CLEC16A, CLEC2D, CLIP1, CLK1, CLK2, CLN5, CLSPN, CMC2, CMTM8, CMTR1, CMTR2, CMYA5, CNBP, CNKSR1, CNOT2, COA8, COBL, COBLL1, COMMD4, COP1, CPLANE2, CPNE7, CPS1, CPSF6, CREBBP, CREM, CRYL1, CRYZ, CRYZL1, CS, CSTPP1, CTDSPL, CTNND1, CTNND2, CTSB, CUL9, CYB561D2, CYBC1, CYFIP1, CYLD, CYRIB, DAG1, DALRD3, DBF4B, DCAF17, DCAF5, DCAF6, DCLRE1C, DCTN1, DDR1, DDX46, DDX60L, DENND1B, DENND4A, DENND4C, DENND5A, DEPDC4, DERA, DESI2, DGKD, DGKH, DGLUCY, DGUOK, DHODH, DHRS12, DHX35, DHX40, DIAPH1, DICER1, DIP2B, DIS3L, DIS3L2, DLG1, DLG2, DLGAP5, DMBT1, DMKN, DMXL2, DNAAF11, DNAAF2, DNAAF5, DNAH14, DNAI4, DNAJB1, DNAJC8, DNAL1, DNASE1L1, DNM2, DNMT3A, DNPEP, DOCK1, DOCK5, DOP1B, DRC10, DRC12, DRC9, DSN1, DST, DSTYK, DTNB, DTWD1, DUSP10, DYNC1I2, DYNLL1, DYRK2, E2F6, EAF2, ECHDC1, ECHDC2, ECI2, EDEM2, EEF1D, EFCAB14, EHMT1, EI24, EIF3A, EIF3J, EIF3M, EIF4E2, EIF4E3, EIF4G1, ELOC, ELP1, ELP3, ELP6, EMB, EML6, EMSY, ENAH, ENOSF1, ENPP5, ENTPD5, ENTPD6, EOLA2, EP400, EPB41, EPB41L1, EPB41L2, EPC1, EPHA1, EPHA2, EPM2A, EPN2, EPN3, ERBB2, ERBB4, ERBIN, ERC1, ERGIC1, ERI2, ERI3, ERLIN2, ERMARD, ESCO1, ESPN, ESYT1, ESYT2, ETNK2, ETV6, EVL, EXD2, EXO1, EXOC1, EXOC6B, EXOC7, EYA3, EZH1, F7, FAM114A2, FAM120B, FAM133B, FAM13B, FAM184A, FAM193B, FAM219B, FAM221A, FAM228B, FAM234A, FAM24B, FAM53B, FAM76A, FAN1, FANCI, FANCL, FARP2, FBF1, FBH1, FBRS, FBXL19, FBXL4, FBXW10B, FBXW11, FBXW9, FCHSD1, FDPS, FGFR1, FGFR2, FHIT, FIGNL1, FKBP1A, FLCN, FLOT1, FLT4, FMO5, FNBP1, FNIP2, FOXM1, FOXN2, FOXP1, FRYL, FSIP2, FTSJ1, FUZ, FXR1, FXYD3, FXYD5, FYCO1, GAB1, GABPB1, GABPB2, GALK2, GALNS, GALNT14, GALNT18, GALNT6, GAPVD1, GARNL3, GAS2L1, GAS2L3, GATAD2A, GCNT2, GEMIN2, GEMIN8, GGA1, GGT1, GGT6, GHDC, GIGYF2, GIN1, GINS3, GK, GLE1, GLI4, GLMN, GLS2, GMIP, GMPR2, GNB1L, GOLGB1, GOLT1B, GPATCH2L, GPR137, GPR137C, GPS1, GRAMD1C, GRAMD2B, GRB10, GRIPAP1, GRK3, GSE1, GSPT1, GSTCD, GTF2H1, GTF2H2C, GTF2IRD2B, GTPBP1, GTPBP10, GTPBP2, GUCY1A1, GYS1, GZF1, HACD2, HACL1, HAGH, HAGHL, HAUS3, HAUS4, HCFC2, HDAC11, HDAC3, HDAC5, HDAC8, HDX, HECTD1, HELZ, HES7, HHAT, HIVEP2, HIVEP3, HMBOX1, HMGXB3, HOMER1, HPF1, HPS1, HPS3, HPS5, HS6ST2, HSF2BP, HSPH1, HUWE1, HYI, IDH3A, IFNGR2, IFT122, IFT172, IFT22, IFT43, IFT54, IFT80, IFT88, IFTAP, IGFLR1, IGHMBP2, IGSF9, IKZF4, IL17RB, IL36R, ING4, INIP, INO80D, INPP5B, INPP5J, INPP5K, INTS8, INTS9, IPO7, IQCH, IQCK, IRAK4, IRF3, IRF7, IRF9, ISOC2, ISYNA1, ITGB1, ITGB3BP, ITGB5, ITPK1, ITPRID2, JAG2, JOSD2, KANSL2, KANSL3, KAT7, KCNMA1, KCTD17, KCTD20, KHK, KIAA0586, KIAA1191, KIAA1217, KIAA1328, KIF13A, KIF15, KIF23, KIF24, KIF27, KIF3A, KIFC3, KIZ, KLHDC10, KLHDC4, KLHL12, KLHL2, KLHL20, KLHL23, KLHL24, KLHL25, KMT2E, KRABD3, KRABD4, KRIT1, KYAT3, L2HGDH, LAMA5, LARP1B, LARP4, LARP7, LCMT1, LCOR, LCORL, LDHC, LDLR, LDLRAD3, LETMD1, LGALS8, LIAS, LIG3, LIN7B, LIPE, LITAF, LMNA, LMNTD2, LMO7, LMX1B, LPCAT1, LRBA, LRCH3, LRIG1, LRP8, LRRC27, LRRC40, LRRC41, LRRCC1, LRRFIP1, LRRFIP2, LSM14B, LSM7, LSR, LSS, LUC7L3, LYPD6, LYPD6B, LYPLA1, LYPLAL1, LYRM1, MACC1, MACO1, MACROH2A1, MADD, MAEA, MANEAL, MAP2K1, MAP2K5, MAP3K13, MAP3K4, MAP7D1, MAPK13, MAPK9, MAPKAPK5, MAPT, MARF1, MARK2, MARK3, MAST4, MATCAP1, MAVS, MBD1, MBNL1, MBNL2, MBTD1, MCIDAS, MCM10, MCM8, MCUB, MDH1B, MED13, MED15, MEF2A, MEGF6, MEIS2, MELK, MEMO1, MEN1, METTL23, METTL26, METTL6, METTL8, MFSD12, MGA, MGME1, MGRN1, MIA2, MID1IP1, MIGA1, MIMS1, MINDY3, MIPOL1, MIS18BP1, MKNK1, MLEC, MLH1, MLLT10, MLPH, MND1, MOGS, MPHOSPH9, MPPE1, MROH1, MRPL1, MRPL52, MRPS28, MRRF, MSI2, MTA1, MTERF4, MTF2, MTFP1, MTFR1L, MTIF2, MTIF3, MTMR14, MTMR2, MTMR4, MTO1, MTOR, MTUS2, MTX3, MUC1, MUTYH, MYCBP2, MYEF2, MYL12A, MYLIP, MYO15B, MYO1B, MYO5C, MYO9B, N4BP2, N4BP2L2, NAA15, NAA16, NAA38, NAA60, NAAA, NAB2, NACC2, NAP1L4, NAPRT, NASP, NAT1, NAXD, NBPF12, NBPF14, NBPF15, NCAPG2, NCKAP5, NCOA1, NCOA6, NCOA7, NCOR2, NCSTN, NDC1, NDUFAF5, NEIL1, NEK1, NEK8, NET1, NETO2, NEU3, NEXN, NF2, NFAT5, NFIA, NFIB, NFIX, NFKBIL1, NGLY1, NIN, NIPA2, NKIRAS2, NLK, NLN, NME6, NME7, NMRK1, NMT2, NOD1, NOL10, NOL11, NOS1AP, NOTCH3, NPHP4, NPM1, NPRL3, NQO2, NR1H2, NR1H3, NR2C1, NR4A2, NRAS, NRSN2, NSD2, NSMCE2, NSUN6, NSUN7, NUCB2, NUDT1, NUDT6, NUMA1, NUMB, NUP42, NUP50, NUP54, NUSAP1, NXPE3, OARD1, OASL, OAZ3, OBSCN, OCRL, OGT, OMA1, ORC3, ORC4, OSBPL1A, OSBPL6, OTUD7B, OVGP1, OXR1, P4HA2, PABPC1L, PACRGL, PAFAH1B2, PAOX, PARD3B, PARP11, PARP14, PARP16, PATL1, PBLD, PBRM1, PBX3, PCBP4, PCDHA13, PCGF6, PCLO, PCM1, PCMTD1, PCNX2, PCSK6, PCYT1A, PCYT2, PDCD10, PDCD11, PDCD4, PDCD6, PDE4DIP, PDE8A, PDIK1L, PDPK1, PDPR, PDSS2, PDZD11, PELI3, PELP1, PEX1, PEX11G, PEX14, PEX26, PEX5, PFDN5, PFKL, PGAP2, PGPEP1, PGS1, PHACTR4, PHAF1, PHF19, PHLDB2, PHLPP2, PHRF1, PHTF1, PI4KA, PI4KB, PIBF1, PICALM, PIEZO2, PIGG, PIGN, PIGT, PIH1D1, PIK3CB, PIKFYVE, PILRB, PIMREG, PIP5K1A, PISD, PITPNA, PITPNC1, PKD1, PLA2G12A, PLA2G4C, PLCB4, PLCD4, PLEC, PLEKHA5, PLEKHA6, PLEKHB2, PLEKHM1, PLEKHM2, PLEKHN1, PLEKHS1, PLK4, PLPP4, PLPPR2, PLXNB1, PMPCA, PMS1, PNPLA8, POC1B, POC5, POFUT2, POLDIP3, POLG, POLL, POLN, POLQ, POLR2D, POLR2H, POLR3GL, POMT1, POT1, POU2F1, PPARA, PPCDC, PPFIA1, PPFIBP1, PPHLN1, PPIA, PPIP5K2, PPM1A, PPM1K, PPP1CB, PPP1R12A, PPP1R12C, PPP2R3C, PPP2R5C, PPP2R5E, PPP3CB, PPP4R3B, PPP6R2, PPP6R3, PPT2, PRDM4, PRELID2, PRELID3A, PREX1, PRH1, PRIM2, PRIMPOL, PRKRIP1, PRLR, PRMT2, PRMT9, PRPF3, PRPSAP2, PRR13, PRR5-ARHGAP8, PRUNE1, PSAP, PSEN2, PSMC5, PSMD6, PSME3IP1, PSPH, PSRC1, PTBP2, PTGES2, PTGES3, PTK6, PTMA, PTMS, PTPN20, PTPN3, PTPRG, PTTG1IP, PUF60, PUM1, PUS1, PUS7L, PXN, PXYLP1, PYROXD2, QRICH1, QRICH2, R3HCC1, R3HCC1L, R3HDM2, RAB27A, RAB28, RAB3GAP2, RAB3IP, RAB40C, RAB5B, RAB6A, RABEP1, RABGAP1L, RABL2B, RACGAP1, RAD17, RAD51, RAD51AP1, RAD51D, RALA, RALGAPB, RALGPS1, RALGPS2, RAN, RANBP3, RANBP9, RAP1B, RAPGEF2, RAPH1, RARG, RASA1, RASAL2, RASSF3, RASSF7, RASSF8, RB1CC1, RBCK1, RBFOX2, RBM11, RBM23, RBM33, RBM41, RBM45, RBM5, RBM6, RC3H1, RCOR3, RELCH, RELL2, REPIN1, REPS1, REPS2, RERE, REV1, RFWD3, RFXANK, RGL3, RGS19, RGS3, RHOT1, RHPN2, RIC1, RIF1, RIOK1, RIOK3, RIOX2, RIPK1, RMC1, RMDN1, RMND5B, RNASEH1, RNF170, RNF213, RNF214, RNF32, RNF38, RNH1, RNPC3, ROBO1, ROBO2, RPAIN, RPE, RPGRIP1L, RPL22, RPL23A, RPL37A, RPP38, RPRD1A, RPRD2, RPS6KA4, RPS6KB1, RPS6KC1, RPS6KL1, RREB1, RTKN2, RTN2, RUFY1, RUFY2, RUFY3, RUVBL2, RWDD1, RWDD2B, RWDD3, RWDD4, RXRB, SAMD11, SANBR, SAXO6, SBF2, SCARB1, SCHIP1, SCRN3, SDCCAG8, SDR39U1, SEC16A, SEC23A, SEC24A, SEC24B, SEC24C, SEC31B, SELENOI, SEMA4C, SENP5, SENP6, SENP7, SERGEF, SETD2, SETD4, SETD6, SEZ6L2, SF1, SF3B1, SFI1, SFXN1, SFXN2, SFXN5, SH3D19, SH3YL1, SHANK2, SHFL, SHLD2, SHMT2, SHOC2, SHROOM1, SIPA1L3, SIRT1, SIRT2, SIRT3, SKA3, SKIL, SLC16A14, SLC1A7, SLC24A1, SLC25A10, SLC25A23, SLC26A11, SLC26A6, SLC29A1, SLC2A11, SLC30A5, SLC30A6, SLC30A7, SLC31A1, SLC35A2, SLC35F6, SLC37A3, SLC37A4, SLC38A12, SLC38A9, SLC39A11, SLC3A2, SLC41A1, SLC41A2, SLC46A1, SLC4A5, SLC71A2, SLC9A5, SLC9D1, SLFN12, SLFN13, SLMAP, SLX4IP, SLX9, SMAD4, SMAD5, SMARCA4, SMARCAL1, SMARCB1, SMARCC1, SMC1B, SMC4, SMC5, SMG7, SMN1, SMN2, SMPDL3A, SMTN, SNAP47, SNED1, SNRPA, SNX14, SNX16, SNX19, SNX21, SNX29, SON, SOS1, SP3, SP4, SPAG1, SPATA6, SPATA7, SPATS2, SPATS2L, SPDL1, SPG11, SPG21, SPHK2, SPIDR, SPINT1, SPOP, SPRY4, SPTBN5, SRCIN1, SRGAP2, SRPK2, SRPK3, SS18, SSBP3, ST3GAL1, ST3GAL6, ST7L, STAG1, STAG2, STAT3, STAU2, STEAP3, STIL, STK10, STK25, STK36, STX12, STX16, STX4, STYXL1, SUMF2, SUPT7L, SURF1, SUV39H2, SYNE2, SYNE4, SYNJ2BP-COX16, SYT7, SYTL4, TAB2, TACC2, TADA2A, TAF1, TAF15, TAF7L, TAPBP, TAPT1, TARBP1, TASOR, TASP1, TATDN1, TATDN2, TATDN3, TBC1D12, TBC1D22A, TBC1D22B, TBC1D31, TBC1D5, TBCK, TBL1XR1, TBL3, TBPL1, TCEA3, TCEAL4, TCF12, TCF25, TCF3, TCF7L2, TCP11L1, TCTN2, TDP1, TDRD5, TEAD2, TESK2, TESMIN, TET2, TET3, TEX2, TEX261, TEX264, TEX9, TFDP1, TFDP2, TGDS, THAP6, THBS3, THNSL2, THRA, THRB, TIA1, TIAL1, TIAM2, TIMM17B, TIMM50, TIMM9, TIMMDC1, TIPIN, TLCD3B, TLE2, TLE4, TM7SF2, TM7SF3, TM9SF3, TMBIM6, TMC4, TMCC1, TMEM106C, TMEM131, TMEM132A, TMEM143, TMEM14C, TMEM164, TMEM175, TMEM185A, TMEM218, TMEM237, TMEM260, TMEM44, TMEM51, TMEM59, TMEM63A, TMEM63C, TMEM94, TMEM9B, TMPRSS2, TMTC4, TMX3, TNFSF10, TNNT1, TNNT2, TNRC18, TNRC6A, TNRC6B, TOGARAM1, TOM1L2, TOP3B, TOP6BL, TOR1AIP1, TOR1AIP2, TP53I13, TPCN1, TPCN2, TRAF3IP2, TRAPPC13, TRAPPC6A, TRAPPC6B, TRAPPC8, TRAPPC9, TRIM16, TRIM22, TRIM59, TRIP11, TRIT1, TRMT10B, TRMT2B, TRMU, TRPM4, TRPS1, TRPT1, TRPV6, TRRAP, TSC2, TSC22D2, TSEN15, TSGA10, TSLIG2, TSNARE1, TSPAN3, TTC13, TTC23, TTC28, TTC3, TTC33, TTC6, TTC8, TTI1, TTLL3, TTLL5, TUFT1, TUG1, TUT4, TXNDC11, TXNL4A, TYK2, TYW1B, U2AF1L4, UACA, UBAC2, UBAP2, UBE2B, UBE2G1, UBE2K, UBE2V1, UBE2W, UBE3A, UBR1, UBR3, UBXN11, UBXN8, UEVLD, UGP2, UNKL, UPF3B, UQCC1, URB1, USP13, USP28, USP3, USP31, USP32, USP36, USP37, USP4, USP43, USP48, USP53, UTRN, VAMP7, VAV3, VDAC1, VEGFA, VEGFB, VIPR1, VMP1, VPS13B, VPS13D, VPS26C, VPS29, VPS39, VPS54, WARS1, WASF1, WDFY3, WDR26, WDR27, WDR53, WIZ, WWC1, XDH, XIAP, XKR9, XPNPEP1, XPOT, XRCC4, XRN1, YAP1, YTHDF3, ZBTB21, ZBTB43, ZBTB44, ZBTB7B, ZBTB7C, ZBTB8A, ZC3H11A, ZC3H14, ZC3HAV1, ZCCHC17, ZCCHC8, ZCWPW1, ZCWPW2, ZDHHC3, ZFAND4, ZFP1, ZFP69B, ZFPM1, ZFX, ZFYVE27, ZGLP1, ZGRF1, ZHX3, ZKSCAN5, ZKSCAN8, ZMAT4, ZMIZ2, ZMYM4, ZMYM5, ZMYND8, ZNF107, ZNF134, ZNF140, ZNF160, ZNF19, ZNF202, ZNF211, ZNF225, ZNF226, ZNF227, ZNF23, ZNF248, ZNF263, ZNF264, ZNF266, ZNF28, ZNF3, ZNF30, ZNF320, ZNF34, ZNF345, ZNF362, ZNF37A, ZNF382, ZNF383, ZNF394, ZNF398, ZNF418, ZNF420, ZNF423, ZNF445, ZNF484, ZNF487, ZNF512, ZNF521, ZNF528, ZNF529, ZNF532, ZNF559, ZNF559-ZNF177, ZNF561, ZNF565, ZNF568, ZNF573, ZNF584, ZNF630, ZNF639, ZNF655, ZNF662, ZNF664, ZNF674, ZNF678, ZNF680, ZNF681, ZNF684, ZNF7, ZNF707, ZNF711, ZNF74, ZNF765, ZNF766, ZNF772, ZNF780B, ZNF782, ZNF789, ZNF816, ZNF821, ZNF83, ZNF84, ZNF85, ZNF875, ZNF90, ZRANB3, ZSCAN23, ZSCAN25, ZSCAN32, ZSCAN5A, ZSCAN9, ZYG11A, ZYG11B, ZZEF1, ZZZ3

Column: CTM2-14-e1681-s003.xlsx-ASEs_Venn_diagram-Genes_regulated_by_MBNL1_reproted_by_Debleena_Ray_et_al
Genes (148): ABI1, ADCK5, AFDN, AKAP13, ALDOA, ALG9, ANKS6, AP4M1, ARHGAP44, ARHGEF40, BCL3, BDP1, BTBD7, BTD, CASP8, CC2D2A, CDKL3, CFAP44, CFB, CHD6, CLASP1, CLEC16A, CLHC1, CPNE1, CROT, CRTC3, CTC1, DCLK2, DTX2, ECHDC2, EEF1D, EIF3E, ELMO2, ELP5, ENAH, ETV1, EXOC1, FAM219A, FGFR1, FHOD3, FLNB, FMNL3, FN1, FNBP1, FNIP2, FUZ, GALT, GDF9, GORASP1, GORASP2, GPRASP3, GTF3C1, GTPBP10, HDAC3, HP1BP3, HSPD1, IGSF3, IL15, INCENP, INF2, ING4, INTS9, INVS, IP6K2, IQCH, IRF1, ISOC2, ITFG2, ITGA6, KCTD10, KIF13A, LDAF1, LOXL3, LSM14B, MAP2K7, MBNL1, MBNL2, MFAP4, MIPOL1, MORN1, MST1, MTFR1L, MTMR10, MTMR2, N4BP2L2, NAA25, NAV2, NCOR2, NDUFV3, NECAB3, NSD3, NSMF, NUMA1, NUMB, PALM, PBRM1, PDE4D, PDLIM7, PDZD11, PPFIBP1, PRELID2, PRKAG1, PSTK, RABGAP1L, RANBP17, RASSF8, RBBP6, RBM23, RCOR3, RFESD, RNPC3, RUBCN, SAXO6, SEC31A, SLC2A8, SLC75A1, SOCS7, SOS1, SPAG9, SPOCK1, SPTAN1, SREK1, ST7L, STING1, SYNE1, SYT14, TBC1D5, TEAD1, THBS3, TM7SF2, TPM1, TRERF1, TRPT1, ULK3, USF1, USP53, UTRN, WASHC2A, WDR31, WDR90, ZC3H11A, ZDHHC7, ZGPAT, ZNF266, ZNF276, ZNF3, ZNF561, ZNF827

Column: CTM2-14-e1681-s003.xlsx-ASEs_Venn_diagram-A_B_common
Genes (33): ABI1, AKAP13, CDKL3, CLASP1, EEF1D, ELMO2, ENAH, FLNB, FUZ, GORASP1, GTPBP10, IP6K2, IQCH, IRF1, ISOC2, KIF13A, LSM14B, MIPOL1, MTMR10, N4BP2L2, NCOR2, NUMB, PBRM1, PPFIBP1, RBM23, SAXO6, SEC31A, SREK1, ST7L, TBC1D5, TRPT1, ZGPAT, ZNF561

Column: CTM2-14-e1681-s003.xlsx-ASEs_Venn_diagram-A_C_common
Genes (54): ABI1, ALDOA, AP4M1, BTBD7, CASP8, CDKL3, CHD6, CLEC16A, ECHDC2, EEF1D, ENAH, EXOC1, FGFR1, FNBP1, FNIP2, FUZ, GTPBP10, HDAC3, ING4, INTS9, IQCH, ISOC2, KIF13A, LSM14B, MBNL1, MBNL2, MIPOL1, MTMR2, N4BP2L2, NCOR2, NUMA1, NUMB, PBRM1, PDZD11, PPFIBP1, PRELID2, RABGAP1L, RASSF8, RBM23, RCOR3, RNPC3, SAXO6, SOS1, ST7L, TBC1D5, THBS3, TM7SF2, TRPT1, USP53, UTRN, ZC3H11A, ZNF266, ZNF3, ZNF561

Column: CTM2-14-e1681-s003.xlsx-ASEs_Venn_diagram-B_C_common_AS_ID
Genes (459): ABCC11, ABCC12, ABI1, ACAA1, ADAM15, ADARB1, ADGRB2, ADHFE1, AGAP3, ALDH8A1, AMIGO2, ANAPC16, ANK3, ANKRD10, ANKRD54, ANKS3, ANP32E, ANXA2, APBB2, ARAP1, AREL1, ARHGEF11, ARHGEF12, ARHGEF5, ARHGEF9, ARID1B, ARMC8, ASAP1, ASPH, ATM, ATXN3, AURKA, B3GALNT1, B3GALNT2, BANP, BCL7B, BCLAF3, BICDL1, BID, BKGD, BORCS8, BRF1, BTN3A3, C16orf86, C5orf34, CAB39L, CAMTA2, CANT1, CAPRIN2, CASP3, CATSPERB, CBFA2T2, CCDC125, CCDC126, CCDC14, CCDC150, CCDC171, CCDC18, CCDC180, CCDC191, CCDC50, CCDC81, CCM2, CD46, CDC16, CDC25C, CDC27, CDK16, CDKAL1, CDKL3, CELF1, CENPK, CEP164, CEP170B, CEP192, CEP57L1, CEP78, CFAP263, CIC, CIZ1, CLASP2, CLEC2D, CMTR1, CNOT2, COBL, COP1, CPS1, CPSF6, CREM, CRYZL1, CTNND1, CTSB, CYBC1, CYRIB, DALRD3, DCAF5, DCLRE1C, DGKH, DHRS12, DICER1, DIS3L, DMKN, DMXL2, DNAH14, DNAJC8, DNM2, DRC10, DRC12, DSTYK, DTNB, DTWD1, DUSP10, DYNC1I2, DYNLL1, EEF1D, EIF4E2, ELP3, ELP6, EMSY, ENAH, ENTPD6, EP400, EPB41, EPB41L1, EPB41L2, EPC1, EPHA2, EPN2, EPN3, ETV6, EVL, EYA3, F7, FAM120B, FAM13B, FBH1, FBRS, FCHSD1, FMO5, FSIP2, FUZ, FXYD3, GAB1, GARNL3, GATAD2A, GEMIN2, GEMIN8, GIGYF2, GLS2, GRAMD1C, GRB10, GSTCD, GTF2H2C, GTPBP10, HACL1, HELZ, HS6ST2, HSPH1, IFT122, IFT54, IFT88, IL36R, INIP, INO80D, INPP5B, INPP5J, IQCH, IRF3, IRF7, ISOC2, ITGB3BP, KCNMA1, KCTD20, KHK, KIAA1217, KIF13A, KIF15, KLHL2, KLHL24, KRABD3, KRABD4, KRIT1, LAMA5, LCOR, LDHC, LGALS8, LRCH3, LRP8, LRRC27, LRRFIP1, LRRFIP2, LSM14B, LSM7, LYPLA1, MACC1, MANEAL, MAP2K5, MAP3K4, MAPKAPK5, MARF1, MAST4, MATCAP1, MBTD1, MCM8, MDH1B, MEIS2, METTL26, METTL6, METTL8, MIGA1, MIPOL1, MKNK1, MLPH, MPHOSPH9, MRPS28, MTF2, MTFR1L, MTOR, MYCBP2, MYO1B, MYO9B, N4BP2L2, NAA16, NAP1L4, NAPRT, NAT1, NBPF12, NBPF14, NCOA1, NCOR2, NEK1, NFAT5, NFIB, NFKBIL1, NKIRAS2, NME7, NOD1, NOL10, NPHP4, NQO2, NR1H3, NR2C1, NSD2, NSUN6, NUMB, NUP42, NXPE3, OAZ3, OBSCN, OSBPL1A, OXR1, P4HA2, PABPC1L, PACRGL, PATL1, PBRM1, PBX3, PCBP4, PCNX2, PDCD4, PDCD6, PDPK1, PDPR, PDSS2, PEX1, PEX5, PI4KB, PICALM, PIGT, PIH1D1, PIK3CB, PIKFYVE, PILRB, PLA2G12A, PLCB4, PLPP4, PLXNB1, PNPLA8, POFUT2, POLL, POLN, POT1, PPFIBP1, PPIA, PPM1A, PPM1K, PPP1R12A, PPP2R3C, PPP2R5C, PPP6R3, PRR5-ARHGAP8, PRUNE1, PSME3IP1, PSPH, PSRC1, PTPN20, PUM1, QRICH2, R3HCC1L, RABL2B, RACGAP1, RAN, RAPGEF2, RASAL2, RB1CC1, RBCK1, RBFOX2, RBM23, RELCH, REPIN1, REV1, RFWD3, RHOT1, RMND5B, RNH1, ROBO1, RPAIN, RPL22, RPP38, RPS6KA4, RPS6KB1, RREB1, RTKN2, RUFY1, RWDD1, RWDD4, SAXO6, SCHIP1, SDCCAG8, SENP5, SETD2, SETD6, SEZ6L2, SF1, SFI1, SFXN5, SHANK2, SKA3, SLC16A14, SLC24A1, SLC29A1, SLC37A4, SLC38A9, SLC46A1, SLC71A2, SLC9A5, SLFN12, SLMAP, SLX4IP, SMPDL3A, SNX14, SNX16, SPAG1, SPATA6, SPATS2, SPATS2L, SPOP, ST7L, STAG2, STAU2, STIL, STYXL1, SUPT7L, SUV39H2, SYNE4, TAPBP, TARBP1, TBC1D12, TBC1D5, TBL1XR1, TCF12, TCF3, TCF7L2, TDRD5, TESMIN, TET2, TFDP2, THAP6, THRB, TIA1, TIPIN, TLE2, TLE4, TM7SF3, TMBIM6, TMEM175, TMEM218, TMEM51, TMEM94, TMEM9B, TMTC4, TNFSF10, TNRC6A, TNRC6B, TOP3B, TOP6BL, TRAPPC13, TRAPPC9, TRMT2B, TRPT1, TRRAP, TSC2, TSC22D2, TSLIG2, TTLL5, TUT4, U2AF1L4, UBE2B, UBE3A, UBR3, UBXN11, USP13, USP28, USP32, USP37, VEGFA, VIPR1, VMP1, VPS13D, VPS29, WDFY3, WDR27, WDR53, XIAP, XRN1, ZBTB44, ZBTB7C, ZFAND4, ZFX, ZFYVE27, ZGRF1, ZKSCAN8, ZMYM4, ZMYM5, ZNF134, ZNF160, ZNF202, ZNF211, ZNF226, ZNF263, ZNF28, ZNF320, ZNF37A, ZNF418, ZNF423, ZNF445, ZNF512, ZNF528, ZNF559, ZNF561, ZNF584, ZNF664, ZNF772, ZNF780B, ZNF782, ZNF821, ZNF85, ZNF90, ZYG11A

Column: CTM2-14-e1681-s003.xlsx-ASEs_Venn_diagram-A_B_C_common
Genes (22): ABI1, CDKL3, EEF1D, ENAH, FUZ, GTPBP10, IQCH, ISOC2, KIF13A, LSM14B, MIPOL1, N4BP2L2, NCOR2, NUMB, PBRM1, PPFIBP1, RBM23, SAXO6, ST7L, TBC1D5, TRPT1, ZNF561
